Paper: PMC2094703
Gene lists read by software from the paper's tables and supplementary files (Rummagene). Names were converted to human gene symbols, whatever the organism studied; row order is not kept.

Column: 1741-7007-5-36.nxml--Alternative_name
Caption: these genes were found to be located on different chromosomes. All FIGLER orthologs contained **6**  Human and non-human FIGLER alternative names, chromosomal locations, predicted protein lengths and NCBI GenBank accession numbersLRFN3LRFN2LRRN1FLJ44691LRRN3LRFN4LRRN5LRFN5PAL/LRRC21mKIAA 1246-LRRN3/LRFN5LRRN2NLRR3
Genes (7): LRFN2, LRFN5, LRRN1, LRRN2, LRFN4, LRRN3, LRFN3
